Source: Rummagene, which extracts columns of genes from supplementary tables. Genes are given as human symbols even where the study used another organism, and not in the table's order.

Genes (11): CDH1, ACVR2A, PIK3CA, PTEN, SMAD4, GLI3, APC, TP53, CTNNB1, KMT2A, ARID1A
Column: v1.xml-Table_1-Gene

Paper: PMC5357153
